Paper: PMC8818738
Source: Rummagene, which extracts columns of genes from supplementary tables. Genes are given as human symbols even where the study used another organism, and not in the table's order.

Column: DataSheet_2.xlsx-Hypoxia_genes-ADM
Caption: Click here for additional data file
Genes (199): SAP30 GPC1 ENO3 RRAGD TGFBI TNFAIP3 NEDD4L FBP1 GAPDH P4HA1 SDC4 BTG1 CASP6 TGFB3 HMOX1 ADORA2B ISG20 FOS JUN TKTL1 FOXO3 PFKP S100A4 FOSL2 SLC2A5 GPC3 BNIP3L ZNF292 IGFBP3 GRHPR HEXA PPP1R15A BCAN STBD1 BGN KDM3A GCNT2 DTNA ATP7A F3 GAPDHS CAVIN3 GALK1 COL5A1 NDST2 SCARB1 MT1E CA12 EFNA3 CHST3 PFKL CCN5 JMJD6 EFNA1 AK4 PRKCA BHLHE40 VHL PPARGC1A TES ALDOB HS3ST1 LARGE1 SLC2A3 CDKN1B SLC25A1 ALDOC CCN1 CHST2 ERO1A ERRFI1 NAGK IRS2 IDS VLDLR KIF5A DDIT3 EXT1 SLC2A1 AKAP12 CITED2 ENO1 PPFIA4 GPI PGAM2 IGFBP1 PRDX5 CP EDN2 NDRG1 RORA STC1 CSRP2 PDK1 SDC3 TPBG PKP1 ETS1 ANGPTL4 SLC37A4 LDHA CAVIN1 GBE1 PYGM KLHL24 BRS3 GCK UGP2 MAFF MYH9 ACKR3 PLAUR PGM1 RBPJ NDST1 CXCR4 KLF7 MAP3K1 TPST2 EGFR SRPX SLC6A6 P4HA2 MIF PKLR PIM1 GPC4 PGF SDC2 TMEM45A TGM2 FAM162A ANKZF1 XPNPEP1 TPD52 CDKN1A PLAC8 CDKN1C B4GALNT2 ENO2 HOXB9 PFKFB3 NCAN IER3 SELENBP1 HK1 LALBA MT2A PLIN2 PAM HDLBP GYS1 KLF6 AMPD3 HACL2 NFIL3 CAV1 DDIT4 GAA DPYSL4 PDGFB CCN2 PPP1R3C INHA GLRX ATF3 MXI1 STC2 BCL2 HAS1 B3GALT6 LDHC SULT2B1 WSB1 ALDOA SIAH2 TPI1 DCN PDK3 NR3C1 ZFP36 PGM2 HSPA5 TIPARP ANXA2 HK2 LOX PGK1 VEGFA LXN PCK1 NOCT IL6 PNRC1 PHKG1 CCNG2 SERPINE1 KDELR3 DUSP1

Column: DataSheet_2.xlsx-Diff_hypoxia_genes-ANGPTL4
Caption: Click here for additional data file
Genes (72): PKP1 CCN5 VEGFA PFKFB3 PLAC8 COL5A1 SAP30 PCK1 BGN STC2 SCARB1 MIF ADM PGF CAV1 ISG20 NEDD4L CAVIN3 EGFR PHKG1 TNFAIP3 FBP1 PRKCA B4GALNT2 IGFBP3 CDKN1C PFKP PLIN2 CP SERPINE1 TGM2 SLC2A1 SLC2A3 P4HA1 P4HA2 TMEM45A ALDOA SDC3 LDHC HMOX1 GAPDH ATF3 SLC2A5 ANKZF1 SELENBP1 PPP1R3C LDHA ALDOB CCN2 PLAUR EFNA1 ETS1 PPFIA4 ALDOC EFNA3 LOX HOXB9 SULT2B1 TGFBI ENO2 WSB1 DPYSL4 NDRG1 CXCR4 DCN DDIT4 PPARGC1A GPC3 PDK1 HK2 IGFBP1 KIF5A

Column: DataSheet_2.xlsx-Diff_hypoxia_genes_TCGA_ICGC-ANGPTL4
Caption: Click here for additional data file
Genes (71): KIF5A ALDOC ADM PRKCA CAV1 ATF3 TGM2 SLC2A5 IGFBP3 P4HA1 GAPDH ANKZF1 B4GALNT2 PFKFB3 ENO2 LDHA DDIT4 CCN2 LOX PDK1 SAP30 FBP1 PPARGC1A ALDOA TNFAIP3 SLC2A3 PFKP EFNA3 CXCR4 LDHC HK2 ISG20 VEGFA ALDOB ETS1 SLC2A1 SERPINE1 PPP1R3C EGFR CCN5 STC2 TGFBI IGFBP1 WSB1 PCK1 BGN P4HA2 NEDD4L DCN GPC3 TMEM45A SDC3 PGF PLIN2 SULT2B1 SELENBP1 NDRG1 HOXB9 PHKG1 HMOX1 CDKN1C DPYSL4 COL5A1 SCARB1 PLAC8 PLAUR MIF PPFIA4 PKP1 CP EFNA1

Column: DataSheet_2.xlsx-univariate_cox_discovery_TCGA-id
Caption: Click here for additional data file
Genes (15): PLAUR CCN5 PFKP HOXB9 ISG20 COL5A1 NDRG1 FBP1 ETS1 SELENBP1 GPC3 ANKZF1 KIF5A PCK1 SERPINE1
